Paper: PMC11323613
Gene lists read by software from the paper's tables and supplementary files (Rummagene). Names were converted to human gene symbols, whatever the organism studied; row order is not kept.

Column: 12876_2024_3346_MOESM2_ESM.docx-0-Gene_markers
Genes (58): CD2, CXCR5, CD7, IFNG, IL17A, CD68, BCL6, CD86, STAT1, ITGAM, FOXP3, KIR3DL3, TNF, IL21R, CEACAM8, PDCD1, KIR2DL3, HLA-DQB1, THBD, CTLA4, IL21, IL2RA, KIR2DL4, ICOS, CD3D, HLA-DPA1, CCR7, KIR3DL1, MRC1, CD8B, TBX21, HLA-DPB1, STAT3, LAG3, XCL1, IL27RA, IL12RB2, CD1C, IRF5, STAT4, IL10, CCL2, VSIG4, HLA-DRA, STAT5B, CD3E, KIR2DS4, MS4A4A, CD38, CCR8, CSF1R, CD19, IL23R, FUT4, ARG1, HAVCR2, CD8A, CD163
